Paper: PMC6811586 (part 3 of 3)
Source: Rummagene, which extracts columns of genes from supplementary tables. Genes are given as human symbols even where the study used another organism, and not in the table's order.

Column: 41598_2019_51349_MOESM3_ESM.xlsx-S7_Context-specific_DEGs-S7_List_of_context-sepecific_differentially_expressed_genes_in_response_to_the_treatments
Caption: Dataset 1
Genes (52): ABI2, ADCY1, APC2, ARTN, ATF4, BAK1, BNIP1, BRD3OS, C6orf132, CBX7, CYCS, EHD1, FGR, FZD1, GASK1B, GREB1, GTPBP2, HIC2, IGFBP6, IRS2, ISYNA1, KIAA1143, MAP3K12, MED12L, MYNN, OTULIN, PCED1B, PGA3, PIK3CD, PLPP3, PSG6, R3HCC1, RAB3B, RAB3IL1, RAB42, RAB9A, RCBTB1, RPRML, SERPINE2, SLC30A5, SLC43A1, SPECC1, STAM2, TEF, TIMM9, TIRAP, TMEM161B, TNS4, TUBA3C, VCPIP1, YAE1, ZNF586

Column: 41598_2019_51349_MOESM3_ESM.xlsx-S7_Context-specific_DEGs-Unnamed_1
Caption: Dataset 1
Genes (68): ADAD2, AK7, AMER2, ARHGAP26, ARHGAP35, ARHGEF15, ATF7IP, BCO1, BICRA, C14orf93, C1QL1, CACFD1, CBY2, CDK5RAP2, CEP57, CERS4, CPLANE1, CXCL14, DBN1, DCAF11, DDAH2, DUSP6, EPB41L2, ESR1, EVPLL, FBXO15, FZD2, GTF2E1, HDAC8, HLA-DQB1, HOXB9, IL6R, JCAD, KCTD3, KLHDC8B, LRG1, LURAP1L, MANSC1, MBOAT1, ME3, MFNG, MID2, NEURL3, NMB, NONO, PGM2L1, PKP2, PLAAT5, POGZ, POP7, RHBDF2, RHO, SLC35A1, SLC44A2, SLCO3A1, SPATS2, SPINK4, SSBP2, STING1, TACSTD2, TIGD7, TMEM201, TNRC6B, VIPR1, ZBTB10, ZC2HC1A, ZC3H12C, ZNF467

Column: 41598_2019_51349_MOESM3_ESM.xlsx-S7_Context-specific_DEGs-Unnamed_2
Caption: Dataset 1
Genes (346): ABCB6, ABHD3, ACTA1, ACTRT3, ADAP2, AFF4, AHCTF1, AK1, AKAP8L, ANGPTL4, ANXA4, AP3B2, AP3M2, AP4S1, AREG, ARF6, ARL11, ARNT, ASF1B, ASTN2, ATF7IP2, ATG13, ATOSA, ATP1A4, AUNIP, B3GALT6, BAX, BBS7, BICD2, BMAL1, BPNT2, BRME1, C8orf33, CA5A, CASP8, CATSPERQ, CCDC17, CDH24, CDIPT, CDK12, CEBPA, CEP120, CEP68, CEP72, CHCHD7, CHST6, CHST7, CIB2, CLBA1, CLCN2, CNOT4, COQ10A, COQ8A, CORO1A, COX11, CRELD2, CSAD, CTC1, CTSL, DACT3, DCBLD2, DDB2, DEDD2, DHRS11, DLC1, DMD, DOHH, DORIP1, DPY19L1, DTNBP1, DUSP2, EDEM1, EI24, EME1, ENDOG, EPHB3, EPHX2, ETNK1, EXOSC2, F8, FAM120AOS, FAM53C, FAM76A, FAM89B, FANCF, FBXL14, FEM1B, FES, FGFR3, FOXD2, FPGS, GAS6, GBA2, GBE1, GGA2, GJD4, GMFG, GNMT, GP1BA, GTF2B, GXYLT1, H2AC14, H2AC16, H2AC17, H2AC19, H2AC8, H3C12, H3C7, H4C15, H4C6, HBEGF, HCLS1, HEMK2, HNRNPD, HSPA2, HSPA4, IFIT5, IFT20, IGF2, IL11RA, IL17C, IL17D, INCENP, ING3, INHBA, INTS2, INTS3, INTS4, INTS7, IRF6, JPT1, KCTD12, KHDRBS3, KIAA2013, KIF18B, KLK9, LAD1, LAT2, LDLRAP1, LEAP2, LENG8, LEO1, LIAT1, LRP1B, LRRC14, LRRC17, MAN2A2, MAP1LC3B, MAP2K3, MAP4K3, MBLAC1, MBTPS2, MDM4, MED29, MELK, METTL15, MEX3A, MFSD8, MGA, MGARP, MIB2, MIMS2, MLEC, MMAA, MOSMO, MOSPD1, MPP3, MRPL15, MRPL3, MRPL52, MRPS18B, MTHFSD, MTPAP, MTRES1, MXRA7, MYLIP, NCOA5, NEXN, NFATC2, NOC3L, NOD1, NOL10, NOPCHAP1, NOTCH1, NR2F2, NRN1L, NSRP1, NUP35, NUP62, NUTM2A, OAZ3, OGFRL1, OPA3, OTUD3, OXSR1, PANK1, PBX4, PCNA, PDCD11, PHYH, PIDD1, PIM1, PLEKHG3, PMM2, POLG, POLR3H, POMZP3, POPDC2, PPAN, PPIA, PPM1D, PPP1R10, PPP1R1A, PPRC1, PRDM15, PRDM2, PRKAB1, PRKX, PRODH, PROSER2, PTGR3, PTP4A1, PTPRH, PXN, QTRT2, RAB11FIP5, RAB22A, RAB33B, RABEP1, RABGEF1, RAD50, RBM15, RBM17, RBM28, RBSN, RDH13, RELT, REXO2, RFNG, RGP1, RHBDD3, RIOK1, RNF122, RP2, RPIA, RPL22L1, RPP40, RPRD1A, RPS15A, RPS27L, RPS6KA3, RPTOR, RRM2B, RRN3, RSRP1, SAP18, SCD5, SCHIP1, SDCBP2, SETX, SH3BP5, SHLD1, SIRPA, SKA3, SLC12A4, SMARCAD1, SNRK, SNTA1, SOCS4, SPIRE1, SQLE, SRCAP, SRGAP1, STK17A, STON2, STX12, SWAP70, SYNM, TAPT1, TBC1D2B, TDP1, THUMPD2, TJP3, TLX2, TMEM121, TMEM31, TMEM52, TMEM81, TNFAIP8, TNFRSF14, TNFSF9, TNNC2, TNXB, TOR3A, TPRA1, TPST2, TRAF6, TRIM11, TRIM68, TRUB1, TSEN2, TSLIG3A, TSSK4, TTLL11, TYMS, UBE2C, UBE2D1, UBOX5, UBXN8, UCK2, UCN, UNKL, UPK2, URB2, UVSSA, VCX2, VCX3A, VEGFA, VEZF1, WDFY3, WDR26, WDR47, WHRN, WIPF2, WIPI2, WNT5B, XPC, YY1, ZBTB1, ZC3H4, ZCCHC2, ZG16, ZNF121, ZNF254, ZNF283, ZNF414, ZNF572, ZNF589, ZNF628, ZNF654, ZNF678, ZNF721, ZNF8, ZNHIT6, ZSCAN31, ZSWIM6

Column: 41598_2019_51349_MOESM3_ESM.xlsx-S7_Context-specific_DEGs-Unnamed_3
Caption: Dataset 1
Genes (130): ABCA1, ADAMTSL5, ADGRB2, ALG10, ALG10B, APOL2, ARMCX6, BBS10, BMP7, BRF2, C1D, C1S, CACNA1D, CACNB1, CACNG4, CCNB2, CD83, CDC20, CDC27, CDCA3, CDH22, CDKN3, CGRRF1, CMTM3, COTL1, DBF4, DCTN4, DENND5B, DIDO1, ECE1, EEIG2, ESRRB, FBN1, FBXO17, FLT3, FN1, FSTL3, GGPS1, GNPDA2, GPR19, GPRASP2, GTF2H4, H4C13, H4C2, H4C3, HCST, HFE, HLA-G, HNRNPA1L2, ICOSLG, IFFO2, IFNGR2, INSM2, ITGA2, ITGAX, KCNE2, KIF2C, KIFC1, KLHL27, KRT33A, LATS2, LIPT1, LSR, LYRM2, MND1, MRPS31, NHSL1, NMU, OXSM, PELO, PEX2, PHF23, PIP4P2, POLE2, POLQ, PPP1R1C, PUS3, PWP1, RAPGEF6, RASD1, RASSF4, RHOBTB3, RTCA, SACK1A, SACK1F, SAP30, SDC4, SERINC4, SIPA1L3, SIX4, SKI, SLC13A3, SLC2A6, SLC51A, SLC5A10, SNX15, SREK1IP1, STAT5A, SULT2B1, TEFM, TK2, TMCC2, TMEM126A, TMEM167B, TMEM223, TNFRSF11A, TRAF3IP2, TRIM21, TRIM29, TTC39A, TYW2, UAP1L1, UFSP2, UST, VPS37B, WDCP, WFDC2, WNT1, XBP1, ZC3HC1, ZFTRAF1, ZKSCAN5, ZMAT1, ZMYM5, ZNF44, ZNF555, ZNF616, ZNF684, ZNF700, ZSCAN22

Column: 41598_2019_51349_MOESM3_ESM.xlsx-S7_Context-specific_DEGs-Unnamed_4
Caption: Dataset 1
Genes (92): ABTB1, ACTL8, ADAT2, ADORA1, AMD1, ANKRD2, ATAD5, ATP8A1, BDP1, BOP1, BTG1, CDC6, CHKA, CHRNA5, CLDN9, CSNK1A1, CTPS1, CYFIP2, DDIAS, DQX1, DSCC1, EGR3, FBXO8, GALNT4, GAREM1, GDAP1, GINS3, GPR135, GRB7, HAUS6, HCAR2, HRK, HTR1E, IL4I1, JAK1, KAT6B, KHK, KHNYN, KIFC3, KLK10, LAMA3, LYAR, MACF1, MCM2, MCM4, MCM5, MCM7, MED13L, MGP, MUC3B, MYOF, NEIL2, NOLC1, NOP16, NR2F1, ORC6, PLK2, PLOD2, PODXL2, POLR1G, POP1, POU5F1, PRELID2, PSG9, RAB3D, RASSF8, SAMD15, SCARB1, SIGLEC15, SLC19A2, SLC26A2, SLC27A2, SLC4A7, SPACA6, STK32C, STRA6, TGIF1, TIMELESS, TMED8, TONSL, UBALD2, UGT2B11, UGT2B15, UHRF1, UTP20, WIPI1, XRCC2, YPEL1, ZBTB38, ZDHHC22, ZNF367, ZNF696

Column: 41598_2019_51349_MOESM3_ESM.xlsx-S7_Context-specific_DEGs-Unnamed_5
Caption: Dataset 1
Genes (92): ADAMTS13, ADAMTS19, ADD3, AMT, ANG, ANXA2R, ANXA6, AQP3, ARID5A, BAG3, BCL6, BMP4, BTN2A2, C3, CEMIP2, CLIC4, CMBL, CNPY4, COL16A1, CPEB2, CPZ, CRYBA2, CYP26A1, DEF6, DGKA, EBI3, EDN1, ELAPOR1, ELFN2, EVL, FAM171A1, FAM3B, FMO4, FRMD5, GCHFR, GGT6, GNA12, HEXIM2, HS6ST2, IL6, JMJD4, KREMEN2, LDHD, MCEE, MGST2, MT1F, MTHFD1L, MTMR11, NEIL1, NFKBIA, ONECUT1, PAQR6, PARP12, PDLIM1, PGLYRP4, PLCD1, POLR3GL, POTEE, PPP2R5C, PRAME, PYROXD2, RAB26, RAB32, RASL10A, RCN1, REEP1, SLC16A3, SLC24A3, SNPH, SPATA17, SPNS2, ST6GALNAC2, STARD5, STX11, SYTL1, TCEA3, TCEAL1, TCEAL5, TCHH, TCIM, TENT5C, TGFBI, THRA, TIMP3, TMEM25, TNF, TNFRSF21, TNIK, TPPP3, TREX1, WNT10B, ZDHHC14
